Gene lists read by software from the paper's tables and supplementary files (Rummagene). Names were converted to human gene symbols, whatever the organism studied; row order is not kept.

Genes (131): BRD7, SLC28A3, UCP2, XBP1, ZNF451, ASS1, MRPS11, POLR2G, FAS, MRPL17, IDH1, S100A13, ARF6, P2RX4, CXXC1, SCNM1, TRIAP1, FOXO1, APOBEC1, CCDC93, WEE2, KRTAP20-4, RAPGEF2, CSRP1, EPHB1, NDE1, ID4, TMEM201, IDO1, BCL2, TEK, GABRQ, SOX17, ATG13, ABHD6, OSBPL8, ARHGEF19, MINK1, B3GALT6, IL9, ODF2, RNF215, ZC3H12A, RPS27A, EIF2AK2, COX8C, CXCR4, FNBP1L, CNOT7, PAX2, SERPINH1, NAT14, POT1, SRP54, HRAS, SNX9, TRIM27, SCNN1G, SLC11A2, SLC5A3, COPS5, BDKRB1, HSPA2, SERPINF2, TSEN34, UGT1A1, HTRA2, NFE2L1, PGD, TAS2R10, ALDOA, CTNNB1, HIVEP3, OR51A4, EDNRA, WHAMM, POU4F2, ACAT1, TOP2A, EIF2B3, PRELP, SLC5A6, RLIM, ABCC1, CHMP2A, PTK7, ZNF304, TSPO, TBC1D3F, SMARCB1, GNAI2, CLIC1, OR6N2, RGPD6, PDGFA, RAB27B, SENP3, CER1, RPH3AL, MEN1, GXYLT1, BUB3, CISH, LEFTY1, ACADS, GZF1, OR6K6, OGDH, KMO, LRP6, BPGM, NOS1, ARHGEF2, POLR2J2, CLEC10A, DUSP7, CLDN2, KCND2, PANK1, IFT88, SLC6A4, HEMGN, SNRPB2, MCMBP, DAGLB, SHH, RHEB, PLSCR1, MPPE1, JAK3, CDK5R1
Column: pone.0200003.s006.txt--Unnamed_944

Genes (129): PROX2, NPHS1, SLC34A3, CDK5RAP2, LEP, AVP, ROR2, UBE2V1, SMAD6, PRICKLE1, ITGA10, CYP1B1, NFKB1, TUBGCP3, FZD2, EEF2, SNX6, SREBF1, CCDC39, CNGA3, WNT5A, ARID3A, CBR1, RPS27A, MPV17L2, PLCB1, VDAC1, ADRA2A, C20orf173, DYNC2H1, TRIM23, SLC4A5, PICALM, BEND6, ADRA2B, SMPD1, RACGAP1, PI4KB, SLC14A2, ZNF30, TBCK, GTF3C4, EPHA7, VPS8, POLE, SHCBP1L, ADAMTS3, IGF1, MEIS3, TOMM70, CCL23, LANCL2, TNFRSF1A, RANGAP1, MAGI3, LAMC1, ZAP70, BRI3BP, CCNK, COQ9, SERINC5, CEBPA, SERTAD1, EPB42, SNCA, MID1IP1, UGP2, ACVR1C, GBP5, DHFR, PIK3CB, CASP10, PHKA1, CIMAP1D, MAP1S, TLK1, DEFA5, CHCHD2, OR10G9, HMGA1, SESN1, ANXA5, MRPL37, TGFB1I1, GSK3B, STAT3, BHLHE40, MGAT5B, INPP5D, MUC17, ASS1, WDCP, CHIA, SPNS3, MUCL3, SAG, ERBB4, GJA10, APOC2, GALP, TRDMT1, SLC39A5, RIPK2, LPIN3, STK25, EPHA6, CCL4, CXCL9, MSR1, CCL7, PRKAA2, RAB27A, FXYD5, NLE1, RSAD2, TNFRSF10D, MYH15, STX1A, HSP90B1, PTGDR2, SART1, MAPKAPK2, OR2A14, TMOD4, IPO8, H4C13, RAD50, PGP, COL26A1
Column: pone.0200003.s006.txt--Unnamed_945

Genes (128): OR52D1, CEP250, AQP11, PSEN1, NAB1, SASH1, TMPRSS6, SLC43A2, PPP1R11, CTNNBL1, LTA4H, UHRF1, TRIM37, ALG8, PDCD4, SPAG9, DNAJC27, AGT, LBX1, TFAP2C, LATS1, AKAP9, WNT6, LZTS1, APEX2, LRGUK, C4B, KCNA1, FAM20C, IL12A, LRP6, AZU1, TPI1, PRIM2, PSKH2, MTHFD1L, MZT2A, CD46, FKBP1B, GPR171, RAB22A, ASB4, PODN, IP6K2, SELENBP1, DRD2, SLC25A6, ING2, BMP8A, PRLR, CD44, MYO1B, GBA1, TLR9, HSPA5, CHRNB2, MYO1C, MAPK10, RAC2, OPN5, COP1, SLC25A11, CIART, SRGAP2C, RASSF2, PIAS1, VPS37B, SLIT2, UGT1A1, RRM2, SOX8, PRKACB, LPAR1, RTRAF, JAK2, COX4I1, VAMP1, DLG2, ATP5MG, DCAF4, NLRX1, PAK2, LDLR, VLDLR, EIF5A, CHAD, FBP2, AGO2, WLS, TNR, SFXN1, RNF20, VNN1, H2AZ1, TCP1, SP3, FGF21, MAPK15, BARD1, SHANK3, NAGK, HGF, PLB1, IL17REL, P2RY11, GABRB2, VAMP3, NBN, MAP2K3, STK16, TICAM1, GUK1, MS4A2, UIMC1, SFN, TMLHE, STAT4, MAP1LC3B2, DYNC2H1, SLC2A14, GTF2H4, TAF6, SEC24B, STX3, CTH, RBM20, OR52M1, SIGLEC15
Column: pone.0200003.s006.txt--Unnamed_946

Genes (126): GSDMD, PKLR, ARHGAP45, ACE, UCMA, OR2L2, GK2, RECQL4, BAIAP2, JOSD1, TEX14, MYL7, TAF15, RNF180, IP6K1, GFRA2, SCX, ADH7, MRE11, HSPD1, RAB11B, ALK, AGBL4, LARGE1, IL36A, VDAC3, SIK1, TENM4, SLC35H1, ARSB, NOS3, HYAL4, NRXN1, CSF2, ANXA7, GALNT2, DPF2, FASLG, SYT16, ADAP1, STIM1, RPS9, YWHAE, PTPRJ, LRIG2, GATA3, DEPDC5, ITGA8, DAG1, CENPF, RAD23A, PLAGL1, HGS, TNF, DAO, TAP1, TRMT10C, WNT11, FOXD1, OFD1, KIAA0319L, GLRB, GABRB2, EFNB2, DAXX, CLEC11A, APBA3, GLI3, CANX, DUSP16, TIMP4, AKT1, CENPL, FFAR3, SYP, ICE2, GSK3A, SMPD1, RO60, ACE2, EREG, IGF1R, SH2D3A, HDAC2, PIM3, USP17L7, ATP6V0B, PPAT, AP2B1, MOS, FOXRED1, CYP24A1, TANC1, CDK1, CCNI, HFE, LRRC41, SLFN11, DEUP1, SNX7, SEC24A, GZMB, ARHGAP4, NAPRT, WAC, DYNLT1, CALM1, CNOT6L, C3, IL4R, ARL2BP, PAX8, RPA2, FOXF2, PKIB, OR6C76, PLA2G4A, CYB5A, CAPRIN2, DDX6, RASAL3, WDR47, VDAC2, MED6, ATP6V1A, DERA
Column: pone.0200003.s006.txt--Unnamed_947

Genes (126): ICAM1, IGF2, PDK1, KIF1C, POU3F4, TGFBR3, IKZF1, PLAUR, H4C4, ATP1B2, OR51B5, STAT5A, FFAR3, TMED2, HMMR, BARD1, TRAF6, GP1BA, PACSIN1, MRPL38, CACNG8, SLF1, DCAF6, TREML2, ARFGAP2, ETV5, PHAX, LONP2, PCSK1N, HPX, SEMA4A, TSSK3, USP44, OR2T8, TSC2, OR9I1, USP7, SFPQ, UGT2B28, CAVIN3, DNAJB2, KLK6, BEST4, NFX1, FANCC, RASAL2, MRPL4, APBA1, SOAT2, MED24, KRAS, RALB, DICER1, DMGDH, NOD1, RPS27L, TAF9B, WNT2, SPTA1, FZD5, ADCY8, RAPGEF1, SLC22A15, HTR2B, TUBG1, BRSK1, CLCA2, CXCL13, PINK1, BCL3, NMUR1, FGF19, IFITM1, OLFM2, SLC17A3, ACE2, GLYATL2, LDLRAP1, BCLAF1, ATXN3, DNM2, NR2E1, RAB11FIP1, KIF6, RYR3, PHF14, GFI1B, LEPROT, JAK1, HSD17B3, FLCN, SLC25A32, MDGA1, PECR, ERBB3, RAB19, DNAAF2, STX1B, RGS5, TP53INP1, PSD3, CAMK2A, NBN, HELLS, FGFR3, ALDH3B2, ITPKC, UPF3B, CHEK1, LEF1, ARL6, MAPK14, HMGA1, DSP, THBD, ATP5PB, MAPT, NR3C2, THRA, CSH1, CDC50A, OR4C16, KPNB1, DEPTOR, CLTCL1, KRT28
Column: pone.0200003.s006.txt--Unnamed_948

Genes (127): SYNGAP1, REEP3, GPR37, SNX14, CDC20, F2R, FOXB1, SEMA4D, TSPYL6, CASQ2, RDX, NKX6-1, UCK1, ERN1, NDE1, ATP7B, KCNC3, SLC25A19, BECN2, PRDM5, ZNF254, GPD1L, ERCC6, COASY, GLRA3, CNOT1, ICAM1, ACAT2, PHETA1, PDE1B, CITED1, NUTF2, PPP3R1, MX2, ADRB2, CHRM1, ZFPM1, PPP1R12B, CUL3, SPATA31A7, COL23A1, DAPK3, TBXA2R, CARNS1, HSF2, GGA1, SMARCC2, CDKN1A, PIEZO2, DRD4, PRKN, PFN1, ADH5, PROX1, UBB, PSMB9, NTN1, TMSB10, GPBAR1, ATRX, PRKAR1A, PRKRA, SLC10A7, UBE2G2, SNCA, ENTPD8, ZP2, SDAD1, CD27, CD101, NOVA2, MID2, IKZF3, ATP7A, HMGCR, GDF15, CXCL9, ERBB4, P2RY1, MYO1E, DEGS1, ARC, SLC15A3, IGF2BP2, RORA, SIGLEC14, BCL10, NPHP1, PRKCB, EMB, YIPF5, NLRP6, FLG, HDAC2, SEC23IP, TMBIM4, HK1, PCDH9, SLC11A2, OR13H1, CYP1B1, GCG, CHUK, SRP19, XRCC2, CUL7, DDX54, ABCB9, GPR22, OGFOD3, CHD3, MRPL11, FAS, CTNNA2, RPRD1B, ITGB2, FECH, MEOX1, TLK1, DHODH, OR5P2, NEUROG1, BRSK1, PPARGC1A, LRP6, RAB17, EFNB3
Column: pone.0200003.s006.txt--Unnamed_949

Genes (123): NFKBIA, EIF4G2, MAF1, OCA2, PLAGL1, PLPBP, ACSM5, KLLN, FOXP3, CLU, HYAL2, MRAS, PDE4D, SFTPA2, MYO1H, FRMD4B, DHX35, AK1, DMD, DVL3, TESK2, HCFC1, CCR6, NFATC4, MSGN1, PLPP4, MC5R, PRKACA, GCLC, BSN, CD44, MAGEE1, ATF7, GUCY1B1, PTGIR, OR8G3, LMBRD1, RAB11A, ZBTB16, GNG12, TMOD2, GDI2, PPARG, TBPL1, ANO7, PTH, BGN, MOCS1, TWIST1, VAMP8, MMP28, NPNT, MTREX, IL4I1, SCFD1, NLK, CAV3, RPGR, MYL12B, B9D1, ADGRG1, DCX, MED1, DAB2IP, POU4F1, CDK5, TRIM5, RAE1, INPP5E, PKD2, RPRD1A, CASP7, SDCBP, MYO15A, AMBRA1, EPHB4, CALM1, RORB, CMTM3, LATS2, WASF2, KEAP1, SF3A3, UGT1A3, ACTR8, TGFB1, ANAPC10, GCHFR, CA5A, CCL26, IL1B, CAVIN3, MRPL50, MAPK11, RBPJ, HES5, PKIA, AQP12A, AQP2, POFUT2, MYH10, MICALL2, FARSB, MYC, FGF6, TPCN2, UNC79, MBD5, SLC14A1, GLMN, COCH, COL11A1, MAP2K4, DNMT3A, TOMM40L, HTR1D, STX1B, SLC7A11, NRAS, HGF, DHX36, GADD45A, HS6ST1
Column: pone.0200003.s006.txt--Unnamed_950

Genes (124): GJB5, BMP4, FER1L5, UPB1, SDCCAG8, GDAP1L1, SPG21, GNAI2, HIF3A, SH2D3C, SLC22A6, RBX1, UBE2N, LIFR, HRH2, BORA, SPMAP2, CALM3, TBC1D15, TNFRSF9, XPO6, ALDH6A1, GPATCH2, DNAH7, GIP, IFNA10, MYO18A, MYO1C, GPR37L1, CCL3, TOMM34, SART1, WWC3, GATA5, TOMM20L, SHMT2, BMP10, IQGAP1, ECEL1, PCYT2, DISP3, CDKN2A, BCL2L1, VPS72, ACP5, PPP1R35, SLC27A1, PFAS, DICER1, PIK3R1, TRIM28, PIWIL4, RGS1, VASN, MLH1, WNT10B, FLRT3, HSPB1, STK39, ADM, HIPK4, WDFY3, POMK, HMGB1, PDGFA, TUBA4A, NME1, IRS1, TNFSF13B, MECOM, WDFY1, PLXNA3, PPP5C, TRPC5, IFNAR1, SVIP, SLC4A10, PADI6, BRK1, DAPK2, GRM1, ZDHHC17, IKBKE, TBX5, CTSS, HBD, FGF9, FLNA, LPXN, RBBP6, THBS1, SFXN4, PLEK, ELOVL1, EPHX1, NEUROG1, TAF1L, SLC9A6, DNAJB2, DPEP1, QDPR, OGT, AGAP3, PLCB4, DHDDS, VWF, SUPT5H, TNFRSF11B, EIF2B2, NEK6, NTHL1, AQP1, B4GALT1, CHI3L1, CHRNA10, VAMP4, HINFP, PTK2B, CYB561, SERPINB3, CGA, CHRNE, MYDGF, PRKCE
Column: pone.0200003.s006.txt--Unnamed_951

Genes (125): PPM1L, MTOR, CNEP1R1, OR4A47, STING1, AURKA, CCL16, AXIN2, BPHL, BCL2, CAP1, CCNB1, ABCC2, CYP2D6, LRRK2, MEF2C, GREM1, ESYT1, CPSF6, FGF8, NOD2, YTHDC2, PLN, TNFRSF18, PLPP3, LMO4, HRH4, KLC1, TRPV4, TKFC, COX6C, CMTM3, FYN, ARID3B, SERPINA4, KCND3, TOPORS, FGF19, LHX2, ARHGAP31, DYNLT1, XDH, ARRB1, NUP205, TTN, RECQL5, STARD8, ARRB2, PIKFYVE, AURKB, CALCR, BCAR3, ACTL6A, ABL1, ALAD, RPS27A, MTF1, HCAR3, NARF, EIF5A2, ANAPC5, AP3S1, TXNDC16, IFT122, CD74, NFKB1, AEBP1, ANXA9, AGT, COMT, GSN, SLC44A2, ALDOA, TBK1, CCL11, TMEM123, MAP3K8, MALT1, UBE2N, SLC8A2, FOXA2, AHCYL2, NEIL1, CHIT1, PDZD11, STK10, CXCR4, LILRB1, EIF2AK3, PLCG1, CYP1A1, SLC35A4, NDUFA11, PRKAA1, FLNA, YRDC, LRRC4B, DUSP16, MEPCE, PYDC1, RBM15, CR1, BABAM2, KCNJ18, ZDHHC16, SMARCA5, FBXW7, PIGQ, TRHDE, DHODH, ITGAV, SCP2, GATA6, SLC27A1, WBP2, RGS13, ELF4, DEFB103B, RHOD, ABHD2, ARG1, EDNRA, H3C2, PPA1, BANK1
Column: pone.0200003.s006.txt--Unnamed_952

Genes (124): MYH10, PRELID2, PPT1, CALHM6, APOC2, TAC1, PRKAG2, PPARG, PSMC3, CX3CL1, RNF216, NPC1, RBP2, MYO5C, FLT3, FGF13, SORL1, CALCA, HTR3B, SUPT7L, CLPP, TRIB1, DISC1, BAG4, OR10P1, SLA2, NKX2-5, CD55, POLK, ZNF703, PRKCQ, AMIGO2, ANKS1B, CDH16, PRXL2A, REC114, RAD51D, RPL39, TECTA, PYDC1, XBP1, IL13RA2, CD101, ROCK2, ZDHHC7, CLGN, TLR3, ARHGAP8, TNFRSF9, PRKDC, SMPD1, RAB31, RASSF7, INO80B, ADCY5, MRPL4, KLB, SH3YL1, HS3ST4, SH3BGR, DAPK3, AS3MT, NUAK2, ETS2, PYCR3, FOXS1, ASCL1, SLC26A3, WRN, EXOSC6, HNRNPD, BARX1, WIPF2, GAREM1, PDLIM3, H1-7, RPS6KA5, UPB1, NFATC4, ACVRL1, NTF3, PLA2G4A, COG8, KIF26B, SH3BP4, NUP214, AVIL, KCNJ2, TGFA, AFAP1L2, HAVCR2, TNFRSF1B, PAXIP1, TFAP4, PIK3CG, IL15RA, FGF23, BICD1, FGF2, BRMS1L, LIPC, SFXN3, GPX7, VAV1, GAB2, EPHA4, PTK2, ASNS, AFF4, IL36R, RTP4, TNFRSF8, GJA5, POU6F1, SPRY2, ASS1, IFIT1, ENO3, CCSAP, ALPI, FEM1B, DLX5, AP2A2, H4C14
Column: pone.0200003.s006.txt--Unnamed_953

Genes (121): MAPK8IP3, XCL1, PDGFRB, PLP2, CCL5, SNX10, ACADL, PLA2G12A, ATP5MGL, FOLR1, ERO1B, OR5AC2, ATF3, CPNE3, COL1A1, GDPD3, HOPX, LRRC15, CD74, CDK9, ZNF675, BMI1, MMP24, GABARAPL2, DNAH10, ATP1A1, NOTCH2, IL36R, MPP1, SOCS3, ARRB1, PTPRC, NPPB, FAF2, ATF2, PAGR1, PAX2, LPAR1, RHCE, SFN, CENPN, APOA4, H4C14, AKAP6, IQGAP2, GRINA, S100A14, RASA2, LMCD1, IMMP2L, NSF, SULT4A1, FSHR, CDC37, FAS, ZCCHC8, P2RY4, MID1, KIF2B, WNT5A, MRPL38, CCL11, EIF4H, SCAMP3, LTF, WDR74, CYP26B1, AURKB, SERPIND1, HASPIN, LDHC, POU1F1, FKBP1B, MYO3B, HES1, MAP3K6, SUCLG1, CAPZB, PLA2G4A, SLC38A10, WDFY2, DNMT1, CALHM1, FGR, ZNRF3, EXOC8, PSMB9, TMEM109, PPP4C, RBM15B, GLRA2, EN1, ARID4B, TNFSF4, ARID3A, GATB, EIF2B5, PHB1, CALM3, NEIL1, VPS36, MRPL11, SPCS1, GAB1, OR5T2, PAM, GFRA2, DLG1, EXOSC8, COMMD1, COLEC12, MRAP2, ZNF3, SMAD3, PTH1R, PRAF2, NLRC3, PELP1, MACROH2A2, NHERF1, IL1B
Column: pone.0200003.s006.txt--Unnamed_954

Genes (122): RIMS2, ADCY1, CRIP1, FECH, GABRB1, BAX, JUN, RHOA, RELN, HMOX2, NRDC, CD244, BCL2L1, ATP13A1, LBX1, LRRC15, NECTIN3, SRP9, PIBF1, MKRN3, AR, APOD, PTGER4, CGN, VPS33B, BMP3, MYO1A, ACSL6, INHBA, NEUROD6, ARL4D, OSMR, SLC2A1, PMCH, GSDMB, HEXB, LRRN2, SGIP1, ARC, AKAP9, IKBKB, UCK2, GJA1, CTTN, H2AB3, RBKS, DUSP1, NOA1, RNF20, PAK4, ROCK2, BLOC1S2, YBX3, RRM1, ST3GAL3, CDC73, STT3B, CERS2, OR51L1, TSNAXIP1, TGFB3, IL5, RPE65, CCT3, ABR, PTGIS, GSX2, MFGE8, FGF8, PSME1, TRAPPC10, GNAT2, USP13, SP3, MED14, E2F7, PGA4, SYT5, CLMN, FOXR1, PPP6R3, ATP2C2, ARHGAP18, CYTH3, KCND1, IL13RA2, CRK, C8B, SLC13A2, ASB2, CELF1, EPS8L2, H3C3, RCE1, TARS1, BST2, FLT3, GPX7, MAP3K3, LSM4, UGT1A1, NODAL, JUND, RMI1, BCL9, PCYT1B, SHANK3, GNAI2, SPC25, SLC1A6, HBA1, FMO1, COL6A2, APBA1, DAPK3, SYT1, GPR162, NKX3-1, CHRNA3, HLA-DRB1, DUSP14, SLC35A1
Column: pone.0200003.s006.txt--Unnamed_955

Genes (123): COG6, EZH1, TGOLN2, PTK7, DFFA, BATF3, GDF5, TIA1, INSIG1, FIZ1, DDI1, DNALI1, SPTB, ZKSCAN3, TNFRSF25, AP1S1, FGF18, MAF, P2RY10, CPEB1, MYSM1, SNX2, LOXHD1, CXCR2, PPARD, CD244, PRDM16, GADD45B, PAF1, PRKCD, PIP5K1A, CAMK2N2, MRPS14, SEC16A, TFB2M, HSPA12A, CCL3, NBN, CLN3, SLC15A4, CD209, PSMA4, TNFRSF12A, EIF3B, NUP93, DNM1L, WDR43, ADM, RAB14, GCNT3, KIF20A, SPO11, PRMT7, ATP5MG, PSMA7, PRKAA2, XCL1, EML2, ANKRD54, FGD4, PATZ1, MAPKAPK2, PIP4K2C, ATP11C, PZP, PGAM1, AKAP5, PSTK, DPYS, SH3GL1, OLR1, GOPC, RBPJ, DEPDC1B, ASZ1, KCNB1, RFX3, APOA4, RPS6KA3, OR1S2, VPS35L, FYN, CCL4, CAVIN3, HS3ST6, UGT1A1, RNF212, GABARAP, TTYH1, CASP10, JCHAIN, RB1, CYP24A1, ERLIN1, BOK, DAB2, KLF4, POLD1, SYK, ANGPT1, BMP7, RAC1, TP53, ROBO1, BEND6, RASSF7, MAP3K10, DNMT3A, COL8A1, VDR, UNK, EEF1A1, PHKG1, SRF, CYP26B1, CYP27C1, BMS1, ETFRF1, TLR4, GRID2IP, TRIM28, NR4A3, PAFAH1B1
Column: pone.0200003.s006.txt--Unnamed_956

Genes (121): MPP3, ADAM10, SYNDIG1, P2RY1, ATP8A2, PCSK4, RHOB, SHANK2, GUCY2F, TAPBP, PELI1, CEP250, PRKCZ, BTK, CLDN16, WEE2, POLG2, USF1, MICALL2, CDK5RAP3, NDFIP2, MTMR2, DNAJC24, PML, STARD9, ABCF3, ALX1, FCGR1A, GNPAT, PROP1, GBA1, PSMC5, AVPI1, PRMT6, ZNF513, VAC14, GCH1, MEI1, CD84, VEGFA, KCNV1, IGFBP2, PAXBP1, BBS9, PDE3B, SIPA1L3, OR2AE1, PRKCE, SAMSN1, AKTIP, COL4A2, ASF1A, CNKSR2, VAMP2, SEC24D, SYNGAP1, CRHR1, SORL1, BRPF3, NRP1, IGF2R, PYY, FZD4, PXN, DDX46, IL5, GPAA1, IKBKB, CCL19, C9, SCP2, KDR, CAD, CALM3, DCLRE1C, NXF1, PER2, INSIG1, CPB1, CASQ1, B3GNT4, BUB1B, MEF2C, UQCR10, CSNK1D, KIF19, CD109, LRP2, SNRPN, UQCRQ, HTR2B, INPP5F, HSPB1, FOXB1, CCDC88A, CDC25B, DLGAP5, DAZ4, GPLD1, LHX1, AK3, KRTAP10-3, SHCBP1L, DUSP6, KLHL14, PPP1R15A, PDE9A, MARCKS, PFKM, DMGDH, IGF2, HIP1, CYB5R2, IFIH1, SLC43A3, STMN2, RASD1, LHX9, BCAP31, CD74, ELOB
Column: pone.0200003.s006.txt--Unnamed_957

Genes (122): ADRA1A, CDH1, BMPR2, CIMAP1D, H4C12, MYD88, HNRNPK, SVIP, PLAG1, HLX, AMER1, TYMS, MSX2, NLRP1, TMED5, TIMM17A, TUBB, CERS4, SKA2, CALM3, KIF23, TCIM, CCL3, ORAI2, PHYKPL, MC5R, FAM161A, ACTA2, ENTPD4, LRP6, REPS2, PDIA3, PSPH, KCNIP4, MAGT1, H4C1, NUP160, FGF16, IRF4, SLC6A3, APOD, FOXM1, RAB13, UNC13D, RGPD1, ISL1, SPINK8, MEF2A, PLCG2, CTSB, NFYC, IL1RAPL1, EPPIN, SRL, XIAP, PALM2AKAP2, SNX18, COQ7, EEF1D, TAL1, WNT3A, TGFB1, TSPOAP1, CYP2R1, EPHA1, PSMC2, TSSK1B, DRD3, STON2, HSF4, ARSB, TUSC2, G6PC2, CYB5A, SOCS1, CDKL2, RRP1, SIRT4, OR2AP1, CORO1C, NF1, IL22RA2, POLR3E, PKIB, PTGS2, IKZF5, PDGFRA, OTX1, RNF207, KIF26B, KRTAP9-9, GLI2, MECP2, SEMA3B, CRACR2B, NDUFC2, ENDOG, MCMBP, CLEC1A, IFNA14, MAP3K8, MAFB, NRAS, BCL11B, NTRK2, CNTN4, HAT1, RAPGEF3, CA6, AQP1, UBA3, IGF1R, PMEPA1, FLRT2, ASGR2, NTF3, PRPS2, CERS1, P2RY2, TPD52L1, WNT1, RASGEF1C
Column: pone.0200003.s006.txt--Unnamed_958

Genes (120): SLC16A3, DCAF16, ZFYVE26, RELN, CYP19A1, GCH1, RRN3, DAB2, CAMK2D, SRF, HRC, FNIP2, NPHP4, TTLL8, SORCS3, EVL, CYP27B1, DSG2, HIF1A, LATS2, APCDD1, GALNT15, TGIF2, NME1, VGF, MSH5, DNAJB6, SNX16, ABCB5, TMEM131L, HSPA9, TEF, HSPH1, CCL7, PDE4B, KIT, ADIPOR1, PSMA1, TNFRSF10B, EEF1E1, DAOA, CKS1B, ABR, MICAL2, PYDC1, MX1, MRTFA, JPH2, ZNF835, CD14, MMS19, GRIN2B, SEC61B, LPAR1, MAP2K1, EMC8, RPS13, CD79B, SLC17A3, PCNA, DCLK1, ROCK1, ZAN, CAPN3, OR8G3, RAB3GAP1, YES1, LPCAT3, HAS1, OR5C1, ABCC5, UBASH3B, MEN1, ENSA, ARID5A, HNMT, CDC25B, PRKDC, HFM1, CRK, MMP8, ERLIN2, SAMHD1, KCND1, ATP2B4, RTKN, TUT1, CD276, MACROH2A1, EYA4, PCSK9, IL1B, ARAP1, PLN, RIMS1, ARHGEF7, CSF3, TOMM20, NDEL1, TRIM72, OR1L4, CCL23, AICDA, CMTM2, NUCB2, GLIS2, MMP15, FZD6, OR10H3, MLC1, PIP4K2B, PRAMEF12, NDUFC2, CXCL10, SLC30A7, TH, GPR55, OTC, AHCTF1, H1-0
Column: pone.0200003.s006.txt--Unnamed_959

Genes (119): RGS19, PFKL, AVP, CARD19, FFAR4, AKAP6, CDK9, SLC7A6, AP2A2, SIRT1, SYN3, IL4I1, ATP5IF1, GNAQ, PNMA1, NT5C3A, RXFP2, GNAI2, ACVR1, SHPRH, RAB11FIP1, RNF186, MAPKAP1, BLZF1, PTK6, NPBWR1, SYBU, RGS17, GPR22, KCNK2, SUCLG2, HAP1, ERN1, DEFB118, NFAT5, HAS2, G6PC3, FSTL3, PAK5, TRAPPC9, GPR15, MRTFB, ARSH, ANO2, ATP6V1C2, OPRM1, POLR3G, NAPB, HCN1, ATP8A2, TRIML1, KCNH2, PTGIS, HGF, UCN, PTPN2, RAB26, ANAPC10, MORC3, POLR2A, KIF2C, NCAN, CRY1, PAXIP1, ADA, CERK, SESN2, FRZB, FAM110C, CSPP1, THRA, PREB, PLCB1, TCF21, PAWR, XDH, PTEN, IL33R, OTUD7B, SLC39A4, HLA-DPB1, CRIPTO, TADA2B, SOCS1, IL13, SPRY2, ATF6, MYO5A, GLRX2, EXOC8, ZNF385A, FIG4, ACACA, DMTN, UNG, HOXA10, COL8A2, UPK1A, CELF2, EGLN2, PRKDC, STAT6, DERL1, GAPVD1, STRAP, ISG20L2, WFDC6, PCDH8, CUL7, GJD2, VAMP4, CCL15, FOXJ1, STRN3, COPZ2, DSCC1, COX15, IL1B, XRCC5
Column: pone.0200003.s006.txt--Unnamed_960

Genes (118): RGS8, SVOPL, MCM10, CNOT10, PTPN11, DRAXIN, FBXW7, FARSB, KCNK1, CCL16, SFRP2, UBE2J2, SMYD2, PRKAA1, PHB1, NFKBIA, PTGDR, CYP1B1, EIF2S2, NUCLEOLIN, FABP1, NELL2, VARS2, PPARA, CCL18, PTPRT, MMAB, DYNC1LI1, SLC35G1, TESPA1, SMURF1, PIGX, MYD88, UQCC1, YAP1, TNK2, EZR, GSC2, NOTCH2, OR1E2, FCER1A, TMCO1, PPP2R2B, PDE6A, VIL1, MAPKAPK2, ZNRF1, HMGA2, HLA-DOA, NBL1, HTR5A, TRIM71, HK1, HPSE, MAP3K14, POLR2F, HNRNPA1, RAB43, WDR83, PPP2R2A, PLPP1, SPNS2, IRAK1, AGT, SLC7A6, CD40, RAC1, HDAC9, FADD, PPME1, PIK3CG, COX8C, LRRTM3, MYLK, STK3, WNT3, NEURL1, MCRS1, EFHC1, SNAI2, APOH, HLA-DRB3, SEMA6C, GTF2H3, SCN9A, TNFAIP3, DLG1, SSC4D, SLX1B, STX11, H2AC8, CD1E, UCP2, NHERF4, RAC2, TP53BP1, ZNF219, RORC, PFKFB4, PRDX3, RTN4R, POLR2B, SYK, OR9I1, SRPX2, AATF, SLC23A1, HSF4, RPA1, VPS50, MID2, NLGN2, PLG, RHOF, SYNGR1, RGMB, STAR, OR2T29
Column: pone.0200003.s006.txt--Unnamed_961

Genes (119): CCL5, CSF2, SCARA3, IFT81, TICAM1, PRDX1, CDKN1A, SNCA, FLRT3, IPMK, MID1IP1, MAPKAPK3, GRIN3A, OPA1, NAIP, CNTNAP1, RALY, JAK3, PYDC1, SNX11, EVX2, APEX1, SEMA3F, ADCY7, MTCL2, VTI1B, SLC17A4, KRAS, CD74, LARS2, ATCAY, SUCLA2, ESRRA, NDUFA11, LIG1, CARD8, GYS2, FURIN, ATG10, IL36B, PDE2A, OR52A1, TAPBP, SYS1, SLC25A38, CRHR2, CASP2, SIPA1, PLK4, NTRK1, TNFRSF25, IDO1, COA3, SHROOM2, PADI3, CPNE6, DOC2A, GSTM1, RBBP6, ACVR1B, SLC39A13, ADPRH, TRIM38, RNF125, TRPV2, GCH1, GPAM, KCNQ1, BMP6, RPS3, DCHS1, PRLR, TSPAN12, TRIM25, FANCL, RAN, GPSM1, TCIRG1, COL5A1, SCN5A, RCVRN, WASF2, ANKIB1, BHLHA15, RAB11A, GSDMD, BMP15, FHL2, BMP4, SPRY1, DNAJA1, KIF21A, EFS, NUP58, P2RX4, TAB2, SIRT1, PNPT1, ZNF281, CCSAP, NDUFA1, PHIP, PTPN1, MRGPRX1, AGMAT, ROR2, CMKLR2, IGSF9B, PAK3, NUTF2, BMPER, ERBB3, ARK2N, EPO, GH1, TNNI3, PIAS4, RAB12, POU4F2
Column: pone.0200003.s006.txt--Unnamed_962

Genes (117): TMEM33, TBCC, BDKRB1, GRB2, OTP, TPR, SIK2, CHMP4C, BTN2A2, ABCG5, E2F5, CEP55, RFX6, TRAPPC10, FABP5, STK31, CEP68, SMC5, TOB2, SPPL3, TRIM15, SLC1A3, OAS2, NT5DC2, DAXX, CREB3L2, SLC2A9, MALT1, ATP1A1, DUOX2, MORF4L2, CAPN2, ZNF675, SMYD2, EIF3C, LRP1, CYLD, SSTR5, NEUROG3, BLOC1S2, HES1, UBE2O, POLR3E, NEFH, PRDM16, XRCC5, USP33, PF4, PPP1R9A, TGFB2, FLCN, PAK2, NDUFS5, CD74, EPS8L2, GLUL, STARD9, PAIP2, EDN1, CDADC1, VPS53, NUP58, P2RX4, RASGRP1, KCNMA1, HAPLN2, GATA4, KCNJ2, CENPT, SEMA3A, STK17B, OR5P3, CAMK2N2, FGR, SNAI2, SLC1A4, ATP6V1B1, HES3, CUL5, SETSIP, TICAM2, GRB7, EXOSC10, LY75, GCLM, TAOK2, APOA5, OR14A16, PRKCZ, WNT3A, OR5L2, NRG3, ONECUT1, SOX9, CBL, CSTA, CPT1C, CIDEA, OR10G9, EPHA1, DMTN, DMRTC2, SMURF2, NPC2, TFB2M, UVRAG, MCTS1, B3GAT1, SIRT2, TICAM1, ACTN4, MTMR7, ARHGDIB, CAMK1D, CEP192, POLR1A, BMP8A
Column: pone.0200003.s006.txt--Unnamed_963

Genes (121): LONP2, GNG12, KCTD5, PGRMC1, TAGLN, SENP3, NTRK1, H2AC8, BSG, RFFL, GH1, BECN1, SERPINF2, CREBRF, TNFRSF21, MTCL1, RNF40, GSPT1, ZPR1, EPHA10, HNF1A, RANBP3L, MAP3K3, CYB5R4, WHR1, CEACAM4, PARD3, HSPA2, FLNA, MMP26, KIR2DS4, SP100, PGLS, CLASP2, SBF1, REC8, TAB1, VMA21, CSN1S1, SSX2IP, MEOX2, MC2R, PIH1D1, FGB, PDCD10, PYM1, MBD5, MUCL3, MRPS30, RAG1, MYLIP, GRXCR1, SPINT4, PPP6R3, RRP8, MACF1, NTF4, RIPK3, UBC, TCF21, SPAST, OPRL1, MEIS3, ADH5, LMNA, WBP4, SNAP23, UGT3A1, RBCK1, CASP4, FAT2, ETV4, ABCG5, AK3, CHMP2A, NELL1, C5AR1, POLR2J, ABCC10, ETV5, PLA2G2D, SLCO4C1, ENPP1, DAXX, DDX28, TRIM4, UNC5A, MAP3K6, OR51A4, ARPC4, CASP9, MDH1, MUC5B, MTMR4, TCN1, SNX8, SKA2, DHX15, ARHGEF7, RNF31, ACAP1, PITPNM3, COX7B, BNIP2, ADRB2, CHP2, PAFAH1B2, RPS2, LSS, RUVBL2, SCT, SEMA3F, BAHD1, GDF6, RB1CC1, GCGR, SLC25A21, SLC6A9, OR52M1, IL6, PGAM2
Column: pone.0200003.s006.txt--Unnamed_964

Genes (117): HIPK2, CDC25B, RPL9, SIGLEC15, ATP5MGL, PODN, CXCL5, TLN2, PIK3C2B, LMBRD1, DUOXA2, TP73, LAX1, SELENON, GK, ELK1, TGFB1, SORBS3, P2RX1, GNB1, MUC1, CLCF1, ACSL1, PPP1CA, DCN, GNMT, FLOT1, FGF10, PGAP2, AKAP7, CLN6, SPINK7, SCAP, COL1A2, AIMP1, NR1H2, PSMC1, SAFB, DIS3L, WDFY1, OR52N2, SMOX, ITGA6, EIF4ENIF1, IMMP1L, SYNDIG1, UPF1, TRPV5, HM13, TSC2, SDC1, ADSS1, MAP2K1, ARHGEF2, HMGA2, MFSD1, ADCYAP1R1, KL, ZFPM2, SMPD1, ARC, WLS, PACS1, GSK3B, EFNB1, RARS1, CCL13, SREBF1, TCERG1, HSP90AA1, RYK, TRIM15, DMD, LUM, RTN4IP1, HTRA1, CLIC2, GNRH1, NDUFV2, FOSB, HEY2, NCAM1, EHMT2, TNFRSF1B, HES5, THY1, LALBA, HTR1E, ADRM1, TAF6L, SIRT3, AUP1, CABP1, STATH, CENPK, TSPY10, CCL7, PPP6C, EIF2AK4, STIP1, PDGFA, CDO1, PTPN5, OR6C76, SLIT2, TULP3, GATD1, TBC1D14, CMSS1, HMGB1, FGF3, IQGAP3, MAD2L2, SELE, CKMT2, GNAO1, SLIRP
Column: pone.0200003.s006.txt--Unnamed_965

Genes (119): QTRT2, PSMB1, CDK6, DICER1, UNC5B, CNGA1, SLC9A1, PACRG, ADAMTS5, ELMOD1, MCRS1, LETM2, CAMSAP3, RPS6KB1, HDAC2, SLC17A9, S100A9, MBIP, RAMP2, ARL3, CENPT, GADD45B, DAB2IP, TIA1, NDUFV1, SYT1, CD4, RBCK1, GUCY2F, SMAD5, RAPGEF2, AP2B1, NCOA7, H4C13, SHMT1, MYCL, MECP2, ADAM15, NDUFS1, DUSP15, DGKA, ACKR1, TWIST1, POM121, GJD4, SUSD6, LMO4, DEDD2, HCK, SERPINF2, TRAK1, TAB3, AGTR2, SH2D3A, PDE8A, TEK, EPN2, RGS21, CTNNB1, PLCB3, ACTN2, LRRC47, MGST2, HSP90AA1, DGKG, CELF3, ABCA2, ADAD1, RPL15, DPF3, HRH2, RAD21L1, RHNO1, SLC16A1, IRAK4, POU3F2, ITPR3, SENP1, NDUFS4, KCNK10, DENND6A, CHFR, RNF19A, PPP4R1, CUL1, ICAM4, RIMS1, GPR55, CH25H, NF1, EXOSC3, CLRN1, MAPK11, KIF3B, BEX1, POMGNT2, SIN3A, ZDHHC15, WDR6, ANAPC5, ATP5ME, BCL2L1, CUL3, TIAL1, BMP10, IGF1, IKBKB, PEX1, PLK1, PTPN6, EPM2AIP1, RAB27B, SLC4A2, MEGF10, HAND2, GTF2A2, HSPB1, STK26, SCGB1A1
Column: pone.0200003.s006.txt--Unnamed_966

Genes (121): ILK, AKT1, GPC3, TSNARE1, SLC26A4, EZH2, SNRPA, INHBA, PKIG, DCT, TCP1, HEYL, IL1RAPL1, SLC25A6, GDF5, SKIL, SLC17A6, PDCD5, ARRDC3, HPGD, ASIC1, MEF2C, L3MBTL4, MORC1, ZNF780B, KIT, H3C12, BANF1, PLA2G4C, CHMP2B, DEFB4A, RB1, UFD1, FOXL2, THBS2, SGPP1, NTN1, OR1E1, CD40LG, HILPDA, RNF145, SYK, EGF, ORMDL1, LMO2, RBM18, COX15, REN, CIDEB, SHH, RELA, LRRK2, SYPL1, POU5F1, PDGFRB, BMPR1B, ZC3HAV1, SEC23A, HAMP, CDKN1A, SMO, NCSTN, KCTD20, CACNA1A, JMJD6, MACF1, PCNA, CNPY2, SPOP, FN1, AURKA, PFKFB2, GALK1, MTM1, HIPK1, NCF2, NDUFA1, ELANE, TP63, CCK, CHAC1, H4C3, IQGAP3, FADS1, SNRPD3, TFR2, MAP3K2, BCL2, CCNH, SPIN4, FRY, P2RX7, NR2F2, C4B, PRKDC, RAB22A, DDX39B, PTX3, CRTC1, RTP2, CLCN2, LMNA, BCAR1, SLC28A3, HNRNPK, MBIP, SLC26A11, OMA1, ATP5MF, ARRB2, ZFYVE19, PIP4K2A, MZB1, KLC3, ACOT11, SEC62, APOB, CKB, NEO1, TRADD, GOT2
Column: pone.0200003.s006.txt--Unnamed_967

Genes (117): PAX2, NGF, ATP2A1, ADAM20, PDGFRB, CCL5, CAMK1, TRIM13, XDH, UCKL1, CCT4, HPX, BRCC3, HACD3, FKBP1B, DEFA1B, KDM1A, SLC22A8, BNIP3L, RIPK3, DMTN, PPP1R14C, FRY, FNTA, CDKN2B, ARHGEF2, CLPTM1L, FZD4, SFTPC, REEP1, EDN1, SYT11, ITGB1, CD164, UBE4B, REST, WNT8B, GSTM4, RAB32, ATP11C, CDKN1B, OR52N1, OPRM1, CXCR3, TAF1B, HYAL3, CELA1, VCP, C3, ASMT, MCAT, STX16, GPAA1, ADRA2A, CUL3, B4GALNT4, CDK3, IDO1, TAC1, IGF2BP2, SLC11A2, AP1M1, ZNF816, TBC1D7, GLDC, RELB, SLC34A1, IGF2R, FGFR2, ULK2, IFITM1, ADORA2B, OR2AJ1, RUNX2, ZEB2, BCL2L11, SLC25A6, CDK2, ASGR2, SSBP3, MAP2K4, ADNP, HEXIM2, SSPN, KCNK2, NSUN2, TNFSF4, BMAL1, TCF4, IFNB1, RNF169, STARD9, GH1, DZIP3, GPI, HEXB, KCNAB2, EVX1, RAB19, OR10D3, APOB, NT5DC3, HOXB9, NKIRAS2, BMPR2, SF3B3, SORL1, PEX13, FFAR1, CCL24, MAP4K1, IFT140, MTF2, CYP2A6, GPR6, ZBTB42, GAB2
Column: pone.0200003.s006.txt--Unnamed_968

Genes (117): CACNA1F, ERCC3, CRIPTO, DCSTAMP, TTYH1, PKN1, PLXNB3, ARHGAP10, CD4, SLC25A52, MMAB, SLC5A11, MDM2, ASIC5, NKIRAS1, VPS13C, IL2RA, RBM15B, STX3, ADAM17, ATP5MGL, RPS20, ETS1, C3, MCM5, LARP4B, CFH, E2F2, SLC5A12, ZNF83, OGFR, EIF2AK4, RARB, KIF20B, GABRB2, ZNF385A, STING1, AFAP1L2, PNLIPRP1, RPS26, DDX5, GNB2, BRAF, CBLN1, DUSP22, VTN, TGFB2, TNFRSF13C, RFX3, SLC25A17, CDC42EP5, PTPN2, VEGFA, LEFTY2, IL20, CHRNA2, RAB11FIP5, KIR2DL3, MATN1, CYP2C8, HSPG2, MLLT11, MAPK8, SORBS1, PER2, L3MBTL1, PFKFB1, TLR7, ZMIZ1, GSN, EYA4, WARS2, CSK, GPRC5D, DNHD1, HMGA2, GOLGA2, SRF, BICC1, SERPINA3, PTPN11, MT3, FBXO11, MZB1, MILR1, AFDN, ZFYVE19, PMPCA, BAK1, SELPLG, HTR5A, TNFRSF12A, IFT140, CMA1, CXCL13, TRAF5, ACVRL1, PFKFB4, SRGAP2, COPG1, CDKN1A, NR4A1, IRF2BPL, KLHL31, AKAP5, SCN7A, ZNF385D, BMERB1, AMPH, HNF1B, SCAP, CLU, MAGEC2, SPG11, IGF1R, H4C8, CDH4
Column: pone.0200003.s006.txt--Unnamed_969

Genes (119): SIN3A, AGT, GABRB1, NR2C1, CUL3, UMODL1, CSE1L, NUP50, ANKHD1, HELB, MACC1, EIF2AK2, DGAT2, SLC33A2, MID1, KIAA0232, ADAM29, CPS1, TMPRSS13, PLXNB1, DENND5A, CCT8, PDPK1, USP40, FBXL2, PTGS1, ZCCHC17, TDG, NUTF2, SFI1, MYO5A, ZNF85, CNEP1R1, FLOT1, OR10G3, SLC25A52, CAPRIN2, GPR78, NDST1, ATP1A1, MECP2, NDUFAF6, SP6, SHC3, ZEB2, NCOA1, INPP5F, PON1, RAC1, CACNG1, ALDH18A1, RARA, ARHGEF7, SNIP1, HDAC3, SERPINA4, UGT1A9, XPOT, STYX, NALCN, MEIS1, RAB3A, SOX2, ZC3H12A, AKR1C2, SPPL2A, MRPS21, LIMS1, ATRX, PSMD6, FGA, ATP8B1, SUV39H1, CDH2, ACAN, PRKAR1B, B4GALT1, PPP2R5C, KHDRBS1, CAMK2D, ATP6V0E1, EZH2, GABRP, NR1I2, AMER1, MIEF2, USF1, CHORDC1, TCF7L2, SMAD4, FCGR2C, BMERB1, RAB11FIP4, MAGEA2B, ADM, ADGRB3, PDSS1, ZNF639, NUDT9, RBM34, PRKCD, KCTD11, THBS1, OR13C2, KIAA0753, COMT, OSBPL7, CTNNA1, GNB1, IL10RB, ST13, FCGRT, DDR1, RUSC1, F2R, MMD2, MDM4, DRD3, AKAP5
Column: pone.0200003.s006.txt--Unnamed_970

Genes (119): ITGAX, WASHC5, VPS41, NR2E1, GP1BB, SEMA7A, SIRT2, YTHDF2, FBH1, MAFA, PPP2R2A, KCTD1, JAK2, PSMB1, TGIF2, VPS53, OR4M1, COQ7, INS, PEX13, BRCA2, CDC6, NCAPG, RELT, PDSS1, PTK2, CDC5L, LIN28A, CASQ2, HRAS, APOC4, GRM2, RUSC1, ARPC1A, PTPN1, A4GALT, SIPA1L2, PEX2, PIF1, TUSC3, EIF4A3, NEURL1, MTM1, MYH10, SMAD7, CASP8, FHL2, ARPC3, PROKR1, MAPKAPK2, HSPA5, SIK1, ARID5A, EFEMP1, BMP10, TIE1, SLC11A2, UBE2J2, SCNN1B, S100A10, AGTR1, CACNA1H, ARHGAP11B, PRKCI, CENPE, KSR1, ANKRD7, PTAFR, CTNNB1, SNRPB, UBB, SPDL1, GRHL3, MAPK8IP2, CARD14, H4C15, MYRIP, BTRC, TRIM56, HMG20A, TNFSF13, ADGRB2, SPRED2, PSMB2, GALR1, SH3GL1, MTR, POLR2A, AZGP1, SPTLC3, ATM, HKDC1, RAB3D, CD320, GRM3, TRIM47, FBXO2, OR10A4, MLST8, WNT3A, RHCG, MESP1, SRC, PRKACA, BEX2, PDIA4, ADCYAP1, CDKN2A, NHERF1, CAV1, TAL1, RAB25, DNAJA1, AQP9, DPH6, PNLIP, ZP4, TYRO3, KLK3
Column: pone.0200003.s006.txt--Unnamed_971

Genes (120): NAT8, JAM3, CCL20, CALM1, CNKSR3, RPL12, AFAP1L1, FST, SBK3, CBLB, CHI3L2, FASLG, BMP2, CERS4, KDM6B, ITGA8, S100A4, DNAJC1, TAOK2, GPS1, NFE2L2, SUPT5H, GUCY1B1, CCDC62, NPLOC4, LRP5, SDHA, MAP1LC3B, SLC22A9, ESPN, GLTPD2, H3C6, PRKAR1A, DNAJC3, IGBP1, POLR2E, BCL2, YES1, MORF4L2, SIX6, PRMT6, PLXNB2, NF2, TGFB3, PPARG, STAM, LRP6, TRIOBP, HSP90AA1, SLC34A1, RFX3, CD28, MAP3K7, GNAI3, ARHGAP44, SIRT1, OARD1, TMEM170A, PTGDS, GIPC1, P4HA1, NIT2, CHRM2, RDH11, EED, OR14L1, FBXW4, ABCA2, SLC44A1, PAFAH1B1, HGS, ADCY5, MYBL2, ATXN3, RALGDS, NRBP1, PRMT5, FKBP4, ZDHHC15, GSK3A, TRMU, GNAI2, CCL8, REEP2, IFNA17, SPINK8, H2AX, LCTL, ATP6V0A1, RPS6KA4, MEFV, SMURF1, TTBK1, LVRN, CNN3, CCND3, DAXX, ATP13A5, AURKA, SSNA1, YLPM1, ETV1, DAB2IP, SLC9A1, AXIN1, PEX11B, HOMER2, PRM3, ALOX12B, MAG, ADAMTS13, PSMC6, BARX2, IFI6, CCN2, KCNJ5, GABRA3, VAPA, TIMM10, UQCRB
Column: pone.0200003.s006.txt--Unnamed_972

Genes (120): NOL3, LEF1, COX15, EIF2AK3, IL4, THOC5, SSX2IP, PIK3R1, VN1R1, MTDH, MYH14, GDNF, SSX1, BAG1, ERCC1, FBXO7, INHA, TPBG, PRKAR2A, ENC1, DOCK7, MAOB, SPEM1, MAGI2, SPAG4, ARL1, PRKCB, PBX3, TUBGCP4, F2R, ABCA7, TMEM100, IL19, MAP3K14, SAMM50, ATG16L1, HIF1AN, SV2A, FN3KRP, WDFY1, GPD1, PIKFYVE, SOCS3, HCAR1, NMUR2, DDAH1, ADAMTSL4, TAT, NUP93, H2BC12, NFIA, CFB, ACSS2, TGFB2, SOX5, CYBA, RANGRF, GCG, RHOU, MAP3K7CL, RERE, ZNF750, RPL26, NLGN2, SEPHS1, MLST8, CCL16, MCCC2, DHX58, PRG3, NETO1, TBC1D16, TNK2, PLD6, CAPN2, MCOLN2, CSNK2B, SMC1A, PHLDB1, GHRHR, POLR3C, RPUSD3, CDK6, GTF2H2C, MS4A1, BIRC7, ATP2A3, INHBA, BMP4, TGFBR1, HPS4, CDK5R2, SPG11, CHUK, ATP1A3, SLC22A17, IKBKG, CDKN2C, EIF2AK4, GPR173, DSG3, TF, CRIM1, RAD54B, CHAMP1, SLC25A17, C1GALT1C1, ATP6V1G2, CHDH, RAB3D, PRKCQ, MAPK1, FCER1A, NRXN1, GBA2, GSK3B, DMAC2L, PIM1, NRF1, TACR1
Column: pone.0200003.s006.txt--Unnamed_973

Genes (118): TICAM1, NODAL, CD244, TMEM240, ITCH, C2CD4D, H2AC21, ITGA2, GMFB, TRIM27, RILPL1, RBM24, WNT9A, UTP11, TBX1, VPS18, AMBP, CD40, S1PR3, RASSF2, C5AR1, TRIM59, NFATC2, PELO, RASSF1, DYNLL2, CHD3, SYT1, OR1K1, PCYT2, SLC38A9, POFUT1, ACAN, AQP4, GM2A, RARA, HEXB, IL23R, KDM1A, DUSP22, SIPA1L1, ESR2, FER, RBM7, CEP104, SIAH1, ESR1, AURKC, CD58, CTSC, SOX9, NR4A3, SLC1A3, CNOT10, LITAF, SLC5A9, RXRB, ZGRF1, BMAL1, CNPY3, MRPL33, HSPA1B, IL10, POU2F1, TINAGL1, RGS3, CDK5, TLR8, ATXN7, TRIM25, CDKN2B, TIMM17B, F11R, NSF, CRX, CCL7, JADE1, SKI, KLF4, ATP5PO, RBM14, PUM1, OR51I2, SEMA4D, PDGFRB, PRSS33, NOC2L, GPR37, UBA2, ADAM8, PYDC1, PPARGC1B, VCAM1, HK2, TRPM1, SMAD6, ATP6V0D2, LTA4H, WNT4, FABP3, AKAP6, SNF8, FCER1A, FAF1, JAK2, HMGB2, TMED10, EPHA1, EXT1, POU1F1, SLC6A2, NDUFB8, PPP1R9B, ANGPT1, ATPAF1, ST8SIA3, UCN, BIRC6
Column: pone.0200003.s006.txt--Unnamed_974

Paper: PMC6049916 (part 130 of 145)
